Paper: PMC12869362
Gene lists read by software from the paper's tables and supplementary files (Rummagene). Names were converted to human gene symbols, whatever the organism studied; row order is not kept.

Column: RA-016-D5RA09219A-s001.pdf-3-C13
Genes (5): C2, C3, TBL1XR1, BBS9, C4A

Column: RA-016-D5RA09219A-s001.pdf-4-Atom_1
Genes (7): PLAC8, C2, C3, SUPT20H, C12orf57, TBL1XR1, C9

Column: RA-016-D5RA09219A-s001.pdf-5-C10
Genes (9): C2, C9, C12orf57, C5, C4A, BBS9, PLAC8, SUPT20H, C3

Column: RA-016-D5RA09219A-s001.pdf-6-C9
Genes (8): C2, SUPT20H, C7, C12orf57, C9, C5, PLAC8, C3

Column: RA-016-D5RA09219A-s001.pdf-6-C17
Genes (6): C4A, C7, C3, C12orf57, C9, C2

Column: RA-016-D5RA09219A-s001.pdf-6-C9_1
Genes (7): C5, C12orf57, SUPT20H, C9, C7, C2, PLAC8
